Paper: PMC11036294
Gene lists read by software from the paper's tables and supplementary files (Rummagene). Names were converted to human gene symbols, whatever the organism studied; row order is not kept.

Column: epigenomes-08-00014.nxml-Table_2-Target_Gene
Genes (5): APP, CRHR1, EGFR, ESR2, NTRK1
